Gene lists read by software from the paper's tables and supplementary files (Rummagene). Names were converted to human gene symbols, whatever the organism studied; row order is not kept.

Genes (1531): A2M AACS AAK1 ABCA1 ABCA13 ABCA5 ABCC8 ABHD12 ABHD6 ABI3BP ACADS ACAN ACKR3 ACP3 ACSF2 ACTA2 ACTG1 ACTG2 ACTL6A ACTR2 ACVR2A ADA ADAM23 ADAMTS10 ADAMTS12 ADAMTS16 ADAMTS4 ADAMTS6 ADD3 ADGRG6 ADGRL2 ADGRL3 ADGRL4 ADGRV1 ADH5 ADISSP ADO AFAP1L1 AFAP1L2 AGA AGAP1 AGAP2 AGK AGMO AHI1 AHNAK2 AIF1L AIG1 AKAP12 AKAP7 AKR1B1 AKR1C1 ALDH1A3 ALDH2 ALDOC ALG3 ALG5 ALG6 ALKBH2 AMIGO2 AMT ANGPTL1 ANK3 ANKRD20A1 ANKS1B ANO1 ANO3 ANPEP ANXA2 ANXA2R ANXA4 ANXA5 ANXA8L1 APCDD1 APLP2 APOBEC3C APOBEC3F APOD APOOL ARHGAP15 ARHGAP19 ARHGAP24 ARHGAP29 ARHGAP31 ARHGAP6 ARHGEF28 ARHGEF3 ARHGEF4 ARHGEF9 ARK2C ARL3 ARL6IP5 ARMC9 ARMCX4 ARNT2 ARPC2 ARPC5 ARRDC4 ASAP1 ASB3 ASPA ASPH ASPN ASPNAT ASS1 ASTN2 ATCAY ATG4C ATP10B ATP1B1 ATP23 ATP2B1 ATP5MC1 ATP5MC2 ATP5MF ATP6V0E2 ATP9A AUTS2 AZGP1 B3GNT5 B3GNT7 B4GALNT3 B4GALT1 B4GALT6 BAALC BACE2 BACH1 BASP1 BATF3 BAZ2B BCAN BCAS1 BCAS4 BCHE BCL2A1 BCOR BDH1 BEX1 BEX4 BICC1 BICD1 BLCAP BMERB1 BMP7 BMP8B BMPER BMPR1B BNC2 BOP1 BORCS5 BRI3BP BRINP3 BRSK2 BZW2 C10orf90 C11orf24 C12orf75 C12orf76 C14orf132 C19orf53 C1QL1 C1QTNF3 C1S C1orf53 C1orf54 C2orf72 C3orf70 CA12 CACNA1C CACNA2D1 CADM1 CADM4 CADPS2 CALB1 CALM3 CALU CAMK1D CAMK2D CAMK2N1 CAPG CAPN2 CASD1 CASP1 CAST CAV1 CAV2 CAVIN1 CAVIN2 CAVIN3 CBFB CBX3 CCDC14 CCDC181 CCDC8 CCDC80 CCDC88B CCND1 CCNG1 CD109 CD151 CD163L1 CD200 CD248 CD40 CD58 CD74 CD81 CD82 CD9 CD99 CDC42EP3 CDC7 CDCA7 CDH10 CDH11 CDH13 CDH19 CDH6 CDHR1 CDHR3 CDK18 CDK2AP2 CDK4 CDK5 CDKL5 CDKN2A CDO1 CEBPZ CELSR1 CELSR2 CELSR3 CEP15 CEP85L CFH CFI CFL1 CHADL CHCHD10 CHCHD2 CHCHD7 CHD7 CHD9 CHL1 CHN1 CHRDL1 CHRNA1 CHST15 CHST2 CHST7 CHSY3 CIITA CITED1 CKB CLCN5 CLDN11 CLDN15 CLIC1 CLIC2 CLIC5 CLMN CLSTN2 CLU CMBL CMPK1 CMSS1 CMTM5 CNIH3 CNIH4 CNKSR2 CNN1 CNN2 CNOT12 CNP CNRIP1 COBL COL14A1 COL15A1 COL16A1 COL18A1 COL19A1 COL1A1 COL1A2 COL20A1 COL21A1 COL22A1 COL3A1 COL4A5 COL4A6 COL5A1 COL5A2 COL6A1 COL6A2 COL8A1 COL8A2 COL9A3 COLEC12 COMMD4 COMMD6 COPS9 COQ10A CORO1C CORO2A CORO2B CORO7 COTL1 CPE CPED1 CPQ CPT1A CRABP1 CRABP2 CREG1 CRHBP CRIM1 CRIP2 CRIPT CRYAB CSGALNACT1 CSPG4 CSPG5 CSRP1 CSRP2 CSTB CSTPP1 CTBS CTDSP2 CTNNB1 CTSB CTSL CTXND1 CUTC CUX1 CX3CL1 CXADR CYBRD1 CYCS CYFIP1 CYP27A1 CYRIA CYRIB CYTL1 DAB1 DAB2 DAG1 DAPK1 DBI DBNDD1 DCLRE1A DDR2 DDX18 DDX3Y DENND1B DGKB DGKG DGKI DIP2B DIPK1A DIPK2A DKK2 DLC1 DLX6 DMD DNAH14 DNAJB2 DNAJC12 DNAJC15 DNAJC3 DNAJC6 DNALI1 DNER DNM3 DOCK10 DOCK5 DOCK9 DOK1 DOK6 DPH2 DPY19L1 DPYSL3 DRAP1 DRAXIN DSG2 DSTN DUS3L DUSP4 DUSP5 DYNLL2 DYNLT1 DYNLT2B ECE2 ECI2 ECM2 EDA2R EDNRB EEF1AKMT3 EFCAB7 EFEMP2 EFNA1 EFNA5 EFNB2 EFS EGFR EGR1 EGR2 EHD4 EIF2AK1 EIF4G2 ELMO1 ELOVL6 EMILIN1 EMP2 EMP3 ENAH ENDOD1 ENO1 ENPP4 ENPP5 EPDR1 EPHA2 EPHA3 EPHA5 EPHB2 EPHX1 EPS8 ERAP2 ERBB3 ERBB4 ERG28 ESD ESF1 ESRP1 ETFB ETS1 ETS2 EVA1B EXOC4 EXOSC5 EXTL1 FABP7 FAM107B FAM110B FAM117A FAM131B FAM171B FAM234B FAM53B FAM89B FARP2 FASTKD1 FAT4 FBLN5 FBN1 FBN2 FBXL16 FCGRT FCRLA FEZF1 FGF1 FGFBP3 FGFR1 FHL1 FHL2 FIBIN FIGNL1 FKBP11 FKBP1A FKBP2 FKBP3 FKBP7 FLNB FLNC FLRT2 FLRT3 FMC1 FMNL3 FN1 FNBP1L FNDC3A FOXG1 FOXN2 FOXN3 FOXP1 FREM1 FRMD4A FRMD5 FRMD6 FRZB FSD1 FSTL1 FSTL5 FXYD3 FXYD5 FXYD6 FZD3 FZD6 GABRG3 GAL3ST1 GALNT10 GALNT16 GALNT17 GALR1 GAP43 GAS2 GAS2L3 GAS6 GAS7 GATM GBP2 GCAT GCFC2 GCNT1 GCSH GDNF GEM GFRA1 GGCT GJA1 GJC1 GJC3 GLCCI1 GLI3 GLIPR1 GNAI1 GNB4 GNG11 GNG7 GPC1 GPC4 GPD2 GPM6A GPM6B GPNMB GPR155 GPR161 GPR17 GPR19 GPRC5B GPX3 GRHL3 GRIA1 GRIA2 GRIA4 GRIK3 GRIK4 GRK3 GSAP GSE1 GSTK1 GSTM1 GSTM3 GSTO1 GSTP1 GSTT2 GSTT2B GSTZ1 GTF2H2 GUCY1A2 GUCY1B1 GULP1 GXYLT2 H1-0 H1-2 H2AC6 H2AJ H2BC12 H2BC5 H4C11 H4C9 HACD2 HACL1 HAND2 HAPLN3 HAS2 HCFC1R1 HCN1 HEBP2 HES6 HEY1 HGF HGSNAT HILPDA HIP1 HIPK2 HLA-A HLA-DMB HLA-DPA1 HLA-DRA HLA-DRB1 HLA-E HMGA2 HNMT HNRNPAB HOMER1 HOXC10 HOXD10 HOXD11 HP1BP3 HSBP1 HSBP1L1 HSD17B7 HSP90AB1 HSPA12A HTRA1 HTRA2 HVCN1 HYAL2 HYCC1 IAH1 ICA1 ICA1L ID3 IDH3A IER3 IFIT1 IFITM1 IFITM2 IFNAR2 IFT57 IGF1R IGFBP2 IGFBP5 IGFBP6 IGFBP7 IGSF11 IGSF3 IL11RA IL16 IL17RB IL17RD IL1R1 IL1RAP IL27RA IL7 ILDR2 IMMP2L IMPDH1 INTS10 IQGAP1 IQGAP2 IRF2BPL IRS2 IRX2 ISG15 ISG20 ISLR ISYNA1 ITFG1 ITGA1 ITGA2 ITGA6 ITGAV ITGB8 ITIH5 ITIH6 ITM2A ITM2B ITM2C ITPK1 ITPR2 JAG1 JAK1 JAK2 JAM2 JAZF1 JPH1 KAT2B KAT7 KCNB1 KCNIP1 KCNJ10 KCNK15 KCNMA1 KCNQ5 KCNS3 KCTD12 KDELR2 KDM5D KDR KHDC1 KHDRBS3 KIAA0930 KIAA1549L KIAA1671 KIAA1755 KIF21A KIF3C KIF5C KIFAP3 KIT KITLG KIZ KLF13 KLF5 KLHDC8A KLHL13 KLHL24 KLHL29 KLHL5 KLHL7 KNOP1 KPNA3 KRABD1 KRT7 L1CAM LACTB2 LAMA2 LAMTOR4 LAMTOR5 LAPTM4A LAPTM4B LDB2 LDLRAD4 LDOC1 LEF1 LGALS3 LGALS8 LGI1 LGR4 LHFPL3 LIN7A LINGO1 LIPA LMCD1 LMTK1 LOX LOXL1 LOXL2 LOXL3 LPAR4 LPAR6 LPCAT2 LPL LRFN5 LRIG3 LRP1 LRP10 LRP1B LRP6 LRRC17 LRRC58 LRRK2 LRRN3 LRRN4CL LSAMP LTAP1 LTBP1 LTBP2 LUM LXN LY96 LYPD1 LYPD6 LYSMD2 LZTS1 MACROH2A1 MAD2L2 MAGED2 MAL MAN1A1 MAN2A2 MANSC1 MAOA MAP1B MAP2 MAP3K1 MAP3K13 MAP9 MAPK10 MAPT MARCKSL1 MATN2 MBNL3 MBP MCAM MCUB MDFIC MDGA2 MDH2 MDK MECOM MEGF10 MEOX2 MERTK MEST METTL1 METTL27 MFAP2 MFAP4 MFAP5 MFGE8 MFSD6 MGAT4A MGLL MGP MGST1 MGST3 MIA MID1IP1 MINDY2 MIOS MITF MIX23 MLIP MLLT11 MLXIP MMP14 MMP15 MMP17 MMP2 MMP23B MOG MOXD1 MPHOSPH9 MPLKIP MPZ MRGBP MRGPRF MRPL40 MRPS11 MRPS18A MRPS33 MSI2 MSRB3 MSX1 MT1E MT1F MT1M MT1X MT2A MTAP MTCL1 MTHFS MTSS1 MVP MXI1 MXRA7 MYADM MYC MYD88 MYH14 MYH9 MYL12A MYL6 MYL9 MYLK MYO10 MYO1B MYOF MYRF MZT2A MZT2B N4BP2L2 NAGK NALF1 NAMPT NANOS1 NAV1 NAV3 NBN NBPF10 NBPF14 NBPF15 NBPF19 NBPF26 NBPF8 NCAM1 NCAPD3 NCK2 NCKAP5 NCOR2 NDN NDRG1 NDRG2 NDST3 NDUFA13 NDUFA6 NDUFAB1 NDUFAF8 NDUFB2 NDUFB7 NDUFC1 NDUFS4 NDUFS5 NEDD4L NEGR1 NETO2 NFASC NFATC2 NFATC4 NFIA NFIL3 NFIX NFU1 NGEF NGFR NHSL2 NIBAN2 NID2 NIN NKAIN4 NKX2-2 NLGN3 NLGN4Y NME1 NME5 NOB1 NOL3 NOTCH1 NOTCH2 NOTCH3 NOVA1 NOX4 NPAS2 NPTXR NPY NR3C2 NR4A1 NR4A2 NRN1 NRP1 NRP2 NRXN3 NSD1 NTN1 NTRK2 NUCB2 NUCLEOLIN NUP107 NUP42 OAF OASL OCIAD2 OGN OLA1 OLFM1 OLFM2 OLIG1 OLIG2 OMD OPRD1 ORAI1 OS9 OSR1 OSTC OTP OXTR P2RX7 P2RY1 P4HA1 PAK1 PALLD PALS1 PANK1 PAPSS2 PARD3 PARD6B PARD6G PARP1 PARP4 PAWR PBX1 PBX3 PCCB PCDH10 PCDH17 PCDH9 PCDHB16 PCDHB4 PCDHGB6 PCDHGC3 PCGF5 PCYOX1L PDE3B PDE4D PDE7B PDGFD PDIA4 PDIA5 PDLIM1 PDLIM3 PDLIM4 PDLIM5 PDLIM7 PDP1 PDPN PDZRN4 PELI2 PES1 PEX5L PFKFB3 PFN2 PGAP4 PGM1 PHACTR1 PHB1 PHF19 PHLDA2 PHPT1 PHYHIPL PIGH PIGW PITPNB PKP4 PLA2G4A PLA2R1 PLAAT1 PLAAT4 PLAG1 PLAGL1 PLAT PLD3 PLD5 PLEC PLEKHA4 PLEKHA5 PLEKHB1 PLEKHG1 PLEKHH1 PLEKHS1 PLIN2 PLLP PLOD3 PLP1 PLSCR4 PLXDC1 PLXDC2 PLXNB3 PMAIP1 PMP2 PMP22 PNOC PNPLA4 PNPO PODXL2 POLD2 POLR1F POLR2H POLR2J POLR3K POMGNT2 POMP POSTN POU3F2 PPARGC1B PPFIA2 PPFIBP1 PPIA PPM1K PPP1R14C PPP1R18 PPP1R3C PPP1R9A PRAF2 PRDM16 PRDM5 PRELID2 PRELID3B PRELP PREX2 PRICKLE1 PRIMA1 PRKAA2 PRKAR2B PRKD3 PRR5L PRSS35 PRTFDC1 PSD3 PSIP1 PSMA1 PSMA6 PSMB10 PSMB3 PSMD5 PSMG3 PSPH PTEN PTGES PTGFRN PTGIS PTHLH PTMA PTMS PTN PTPN12 PTPRG PTPRJ PTPRZ1 PURB QKI QPCT QPRT QSOX1 RAB11A RAB11FIP1 RAB1A RAB30 RAB31 RAB32 RAB33A RAB34 RAB7A RAB7B RAB8B RAC1 RAD51C RANBP1 RANBP9 RASGEF1B RASGEF1C RASGRF2 RASL10B RB1 RBM10 RBM28 RCAN1 RCAN2 REC8 RERG RETREG1 RFTN1 RFTN2 RFX3 RFX4 RGMA RGS4 RHOA RHOBTB3 RIC8B RIN2 RIPOR2 RLBP1 RLIG1 RMI2 RMND5A RNF115 RNF130 RNF144A RNF145 RNF157 RNF175 RNF182 ROBO1 ROMO1 ROR1 RORA RP9 RPA3 RPL21 RPL27A RPL32 RPL6 RPS16 RPS19BP1 RPS26 RPS4Y1 RPS6KA1 RPS8 RPSA2 RRAS RRP7A RSBN1L RSU1 RTKN RTN1 RUBCNL RUNX1T1 RXRG S100A10 S100A11 S100A13 S100A6 S100B S100PBP SACS SALL1 SAMD12 SAMD5 SAP18 SAP30 SATB2 SCARB1 SCARB2 SCD SCFD1 SCG2 SCG3 SCML1 SCN1A SCN9A SCOC SCRG1 SDC3 SDC4 SDF2L1 SDHAF3 SEC11C SEL1L3 SELENBP1 SELENOH SELENOM SEM1 SEMA3B SEMA3C SEMA3E SEMA4D SEMA5A SEMA6A SERINC5 SERPINB1 SERPINE1 SERPINE2 SERPINF1 SERPING1 SESN1 SESN3 SETBP1 SEZ6L2 SFRP4 SGCD SGMS2 SH3BGR SH3BGRL3 SH3D19 SH3KBP1 SH3PXD2B SH3RF2 SHB SHC4 SHMT1 SHROOM3 SHROOM4 SIGIRR SIPA1L2 SIRT2 SIX1 SIX3 SKP1 SLAIN1 SLC1A3 SLC23A2 SLC25A5 SLC26A2 SLC29A1 SLC2A12 SLC35A4 SLC35F1 SLC40A1 SLC41A1 SLC44A1 SLC4A4 SLC4A8 SLC50A1 SLC7A11 SLC8A1 SLCO3A1 SLCO4A1 SLFN11 SLIRP SLIT2 SLIT3 SLITRK2 SLITRK5 SMARCB1 SMIM14 SMIM20 SMIM30 SMOC1 SMPDL3A SMS SMTN SMUG1 SNCA SNED1 SNRPB2 SNRPD2 SNRPD3 SNRPN SNTB1 SNTG1 SNX22 SNX6 SNX8 SNX9 SOD3 SORBS1 SORD SORL1 SOX4 SOX6 SOX9 SP9 SPAG1 SPAG9 SPARC SPARCL1 SPART SPATA6 SPECC1 SPEF2 SPON2 SPP1 SPPL3 SPRY1 SPRY2 SPRYD4 SPTBN1 SPTLC3 SREBF1 SRGAP3 SRI SRP14 SRP9 SRPX SSBP1 SSBP2 SSC5D ST3GAL1 ST3GAL5 ST3GAL6 ST6GAL1 ST6GALNAC3 ST6GALNAC5 ST8SIA1 STARD13 STARD7 STAT6 STEAP3 STK33 STMN1 STMP1 STRA6 STRN3 STXBP6 SUGT1 SULF1 SUMO3 SVBP SVEP1 SVIL SVIP SYNC SYNDIG1 SYNE1 SYNGR2 SYNJ2 SYNM SYT1 SYT11 SYT14 SYT17 TAFA5 TAGLN TBC1D19 TBCE TBL1X TBPL1 TBX15 TCEAL9 TCF12 TCF7L1 TCN2 TENM2 TENM3 TES TEX2 TEX9 TFAP2A TFAP2C TFB1M TFCP2 TFEB TFPI2 TGFBI TGFBR1 THBS3 THY1 TIMM17A TIMP1 TIMP3 TIMP4 TJAP1 TJP1 TKT TLE1 TLE4 TLN2 TM4SF1 TM9SF2 TMEM100 TMEM108 TMEM132A TMEM132B TMEM145 TMEM168 TMEM200A TMEM209 TMEM229B TMEM255A TMEM50A TMEM60 TMEM97 TMOD1 TMOD2 TMPRSS5 TMSB10 TMSB15A TMSB4X TMTC4 TNC TNFAIP6 TNFAIP8 TNFRSF10B TNFRSF10D TNFRSF19 TNFRSF1B TNFRSF21 TNIK TNNC1 TNS3 TOMM22 TOMM7 TOX TP53 TP53I11 TPBG TPD52 TPK1 TPM1 TPM2 TPM4 TPST1 TPT1 TRAF4 TRAK1 TRAPPC4 TRAPPC6A TRIM14 TRIM22 TRIM24 TRIM4 TRIM9 TRUB2 TSC22D3 TSFM TSKU TSN TSPAN13 TSPAN31 TSPAN33 TSPAN7 TST TTLL7 TUBB2B TUBB4A TUBB6 TUSC3 TWIST2 TXN TXNIP TYMS TYRO3 UACA UBB UBE2L3 UBXN2A UBXN8 UCHL3 UFM1 UGT8 UNC5B UQCC5 UQCR10 USB1 USP22 USP9Y UTRN UTY VAMP5 VASH1 VASN VAV3 VAX1 VCAN VCL VEGFC VIM VSNL1 VXN WASF2 WASF3 WBP4 WDR12 WDR41 WLS WNT5A WNT5B WSCD1 WWP2 XPR1 XYLT1 YAE1 YIF1B YPEL2 ZBTB18 ZC2HC1A ZCCHC14 ZDHHC2 ZDHHC4 ZEB1 ZEB2 ZFAND6 ZFHX3 ZFHX4 ZFPM2 ZFY ZIC2 ZIC5 ZKSCAN1 ZMAT1 ZNF106 ZNF280B ZNF3 ZNF385D ZNF423 ZNF480 ZNF536 ZNF664 ZNF804A ZNF92 ZSWIM7
Column: 12920_2019_532_MOESM8_ESM.xlsx-Additional_Table_1-Additional_Table_1_Differentially_expressed_genes_unadjusted_for_copy_number
Caption: increased or decreased in GliNS2 CSCs compared to CB660 NSCs (Fig. 3a) (Additional file **8**)  Table S1. Differentially expressed genes unadjusted for copy number. The column names refer to the T.score, T.test p value, Mann-Whitney U test p value, the log2 gene expression fold change and the average gene expression between GliNS2 and CB660 cells. Table S2. Copy number dependent differentially expressed genes. The column names that are labeled in green refer to the CNV unadjusted T.score, T.test p value, Mann-Whitney U test p value and the Bonferroni adjusted p value. The column names that are labeled in red refer to the CNV adjusted coefficient in the model, p value and adjusted p value. The column names that are labeled in blue refer to the pearson correlation coefficient between original gene expression and its estimated copy number, spearman correlation coefficient between original gene expression and its estimated copy number and the chromosome position of the genes. Table S3. Copy number independent differentially expressed genes. The column names that are labeled in green refer to the CNV unadjusted T.score, T.test p value, Mann-Whitney U test p value and the Bonferroni adjusted p value. The column names that are labeled in red refer to the CNV adjusted coefficient in the model, p value and adjusted p value. The column names that are labeled in blue refer to the pearson correlation coefficient between original gene expression and its estimated copy number, spearman correlation coefficient between original gene expression and its estimated copy number and the chromosome position of the genes. Table S4. Copy number adjusted differentially expressed genes enrichment. Gene ontology enrichment analysis of the CI genes. The column names refer to the gene ontology (GO) term, the number of genes in the GO term, the number of overlapped genes between CI genes and the GO term, the enrichment ratio of the GO term, the statistical significance of the enrichment (p value) and the statistical significance of the enrichment after multiple testing correction (p.adjust). Table S5. Genes enriched in negative regulation of cell cycle. The column names refer to the coefficient of the gene in the copy number adjusted model, the p value of each gene after copy number adjustment, the log2 gene fold change between GliNS2 and CB660 cells, the average gene expression between GliNS2 and CB660 cells, the Pearson and Spearman correlation between original gene expression and copy number variation, the position of each gene on the chromosome, the GO term ID and GO term name. Table S6. Dataset summary. Sample sizes for the five additional microarray gene expression datasets used to perform association analysis of clinical factors and prediction of patient survival. (XLSX 434 kb)

Genes (1269): AACS AAK1 ABCA1 ABCA13 ABCA5 ABCC8 ABHD12 ABHD6 ABI3BP ACADS ACAN ACKR3 ACP3 ACSF2 ACTA2 ACTG2 ACTL6A ADAM23 ADAMTS10 ADAMTS12 ADAMTS16 ADAMTS4 ADAMTS6 ADGRG6 ADGRL2 ADGRL3 ADGRL4 ADGRV1 ADH5 ADISSP ADO AFAP1L1 AFAP1L2 AGA AGAP1 AGAP2 AGK AGMO AHI1 AIF1L AKAP12 AKAP7 AKR1B1 AKR1C1 ALDH1A3 ALDH2 ALDOC ALG3 ALG5 ALG6 ALKBH2 AMIGO2 AMT ANGPTL1 ANK3 ANKRD20A1 ANKS1B ANO1 ANO3 ANPEP ANXA4 ANXA5 ANXA8L1 APCDD1 APLP2 APOBEC3C APOBEC3F APOD APOOL ARHGAP15 ARHGAP19 ARHGAP24 ARHGAP29 ARHGAP31 ARHGAP6 ARHGEF28 ARHGEF3 ARHGEF4 ARHGEF9 ARK2C ARL3 ARL6IP5 ARMC9 ARMCX4 ARNT2 ARPC2 ARRDC4 ASAP1 ASB3 ASPA ASPH ASPN ASPNAT ASS1 ASTN2 ATCAY ATG4C ATP10B ATP1B1 ATP23 ATP2B1 ATP5MC1 ATP5MC2 ATP5MF ATP6V0E2 AUTS2 AZGP1 B3GNT5 B3GNT7 B4GALNT3 B4GALT6 BAALC BACE2 BACH1 BASP1 BATF3 BAZ2B BCAN BCAS1 BCAS4 BCHE BCL2A1 BCOR BDH1 BEX1 BEX4 BICC1 BICD1 BLCAP BMERB1 BMP7 BMP8B BMPER BMPR1B BNC2 BOP1 BORCS5 BRI3BP BRINP3 BRSK2 BZW2 C10orf90 C11orf24 C12orf75 C12orf76 C14orf132 C19orf53 C1QTNF3 C1S C1orf54 C2orf72 C3orf70 CA12 CACNA1C CACNA2D1 CADM1 CADPS2 CALB1 CALM3 CALU CAMK1D CAMK2D CAMK2N1 CASD1 CASP1 CAST CAV1 CAV2 CAVIN1 CBFB CBX3 CCDC14 CCDC181 CCDC8 CCDC80 CCDC88B CCNG1 CD109 CD151 CD163L1 CD200 CD248 CD40 CD58 CD9 CDC7 CDCA7 CDH10 CDH11 CDH19 CDH6 CDHR1 CDHR3 CDK18 CDK2AP2 CDK4 CDK5 CDKL5 CDKN2A CDO1 CEBPZ CELSR1 CELSR2 CELSR3 CEP15 CFH CFI CFL1 CHADL CHCHD10 CHCHD2 CHCHD7 CHD7 CHD9 CHL1 CHRDL1 CHRNA1 CHST15 CHST2 CHST7 CHSY3 CIITA CITED1 CLCN5 CLDN11 CLDN15 CLIC2 CLIC5 CLMN CLSTN2 CMPK1 CMSS1 CMTM5 CNIH3 CNIH4 CNKSR2 CNN1 CNOT12 CNP CNRIP1 COBL COL15A1 COL16A1 COL18A1 COL19A1 COL1A2 COL20A1 COL21A1 COL22A1 COL3A1 COL4A5 COL4A6 COL5A1 COL5A2 COL6A1 COL6A2 COL8A2 COLEC12 COMMD4 COMMD6 COPS9 COQ10A CORO1C CORO2A CORO2B COTL1 CPE CPED1 CPQ CPT1A CRABP1 CRABP2 CREG1 CRHBP CRIPT CSGALNACT1 CSPG5 CSRP2 CSTB CSTPP1 CTBS CTDSP2 CTNNB1 CTSB CTSL CTXND1 CUTC CUX1 CX3CL1 CXADR CYCS CYFIP1 CYP27A1 CYRIA CYRIB CYTL1 DAB1 DAB2 DAG1 DAPK1 DBNDD1 DCLRE1A DDR2 DENND1B DGKB DGKG DGKI DIP2B DIPK1A DIPK2A DKK2 DLX6 DNAH14 DNAJC12 DNAJC15 DNAJC3 DNAJC6 DNALI1 DNER DOCK5 DOCK9 DOK1 DOK6 DPH2 DPY19L1 DPYSL3 DRAXIN DSG2 DUS3L DUSP5 DYNLL2 DYNLT1 DYNLT2B ECE2 ECI2 ECM2 EDA2R EDNRB EEF1AKMT3 EFCAB7 EFNA1 EFNA5 EFNB2 EFS EGFR EGR1 EGR2 EHD4 EIF2AK1 EIF4G2 ELMO1 ELOVL6 EMILIN1 ENPP4 ENPP5 EPDR1 EPHA2 EPHA5 EPHB2 EPS8 ERAP2 ERBB3 ERG28 ESD ESF1 ESRP1 ETFB ETS2 EVA1B EXOC4 EXTL1 FAM110B FAM117A FAM131B FAM234B FAM53B FAM89B FARP2 FASTKD1 FAT4 FBN1 FBN2 FBXL16 FCRLA FEZF1 FGF1 FGFR1 FHL1 FIBIN FIGNL1 FKBP11 FKBP1A FKBP2 FKBP7 FLNB FLNC FMC1 FMNL3 FN1 FNBP1L FNDC3A FOXG1 FOXN3 FOXP1 FREM1 FRMD4A FRMD6 FSD1 FSTL1 FSTL5 FXYD3 FZD3 FZD6 GABRG3 GAL3ST1 GALNT10 GALNT16 GALNT17 GALR1 GAP43 GAS2 GAS6 GAS7 GATM GBP2 GCAT GCNT1 GCSH GDNF GEM GFRA1 GGCT GJA1 GJC1 GJC3 GLCCI1 GLI3 GLIPR1 GNAI1 GNB4 GNG11 GPC1 GPM6B GPNMB GPR155 GPR17 GPR19 GPX3 GRHL3 GRIA1 GRIA2 GRIK3 GRIK4 GRK3 GSAP GSTK1 GSTM1 GSTM3 GSTO1 GSTT2 GTF2H2 GUCY1B1 GXYLT2 H1-0 H2AC6 H4C11 HACD2 HACL1 HAND2 HAPLN3 HAS2 HCFC1R1 HCN1 HEBP2 HEY1 HGF HGSNAT HILPDA HIP1 HIPK2 HLA-DMB HLA-DRB1 HLA-E HMGA2 HNMT HNRNPAB HOMER1 HOXC10 HOXD10 HOXD11 HP1BP3 HSBP1L1 HSD17B7 HSP90AB1 HTRA1 HTRA2 HVCN1 HYAL2 HYCC1 ICA1 ID3 IDH3A IER3 IFIT1 IFITM2 IFNAR2 IFT57 IGF1R IGFBP2 IGFBP5 IGFBP6 IGFBP7 IGSF11 IGSF3 IL11RA IL16 IL17RB IL1RAP IL27RA IL7 ILDR2 IMMP2L IMPDH1 IQGAP1 IQGAP2 IRS2 IRX2 ISG15 ISLR ITFG1 ITGA1 ITGA2 ITGA6 ITGB8 ITIH5 ITIH6 ITM2A ITM2B ITM2C ITPR2 JAK1 JAK2 JAM2 JAZF1 JPH1 KAT7 KCNB1 KCNIP1 KCNJ10 KCNK15 KCNQ5 KCNS3 KCTD12 KDELR2 KDR KHDC1 KHDRBS3 KIAA0930 KIAA1755 KIF21A KIF3C KIFAP3 KIT KITLG KLF13 KLF5 KLHL13 KLHL24 KLHL29 KLHL5 KLHL7 KNOP1 KPNA3 KRABD1 KRT7 L1CAM LACTB2 LAMTOR4 LAMTOR5 LAPTM4A LAPTM4B LDB2 LDLRAD4 LEF1 LGALS3 LGI1 LGR4 LHFPL3 LIN7A LINGO1 LIPA LMTK1 LOX LPAR4 LPAR6 LPCAT2 LPL LRFN5 LRIG3 LRP1 LRP10 LRP1B LRP6 LRRC17 LRRC58 LRRK2 LRRN3 LSAMP LTAP1 LTBP2 LUM LXN LY96 LYSMD2 LZTS1 MACROH2A1 MAD2L2 MAGED2 MAL MAN1A1 MAN2A2 MAOA MAP1B MAP2 MAP3K1 MAP3K13 MAP9 MAPK10 MAPT MARCKSL1 MATN2 MCUB MDFIC MDGA2 MDH2 MECOM MEGF10 MEOX2 MERTK MEST METTL1 METTL27 MFAP2 MFAP5 MFGE8 MFSD6 MGAT4A MGLL MGP MGST1 MGST3 MIA MID1IP1 MINDY2 MIOS MITF MLIP MLLT11 MLXIP MMP14 MMP15 MMP17 MMP2 MMP23B MOG MOXD1 MPHOSPH9 MPLKIP MPZ MRGBP MRGPRF MRPL40 MRPS11 MRPS33 MSI2 MSRB3 MT1E MT1F MT1M MTAP MTSS1 MXI1 MYADM MYC MYD88 MYH14 MYH9 MYL12A MYL6 MYLK MYOF MYRF MZT2A MZT2B N4BP2L2 NAGK NALF1 NAMPT NANOS1 NAV3 NBN NBPF10 NBPF14 NBPF15 NBPF19 NBPF26 NBPF8 NCAPD3 NCKAP5 NCOR2 NDN NDRG1 NDRG2 NDST3 NDUFA6 NDUFAB1 NDUFAF8 NDUFB2 NDUFB7 NDUFC1 NDUFS4 NDUFS5 NEDD4L NEGR1 NFASC NFATC2 NFATC4 NFIA NFIL3 NFU1 NGEF NGFR NHSL2 NIBAN2 NKAIN4 NKX2-2 NLGN3 NME1 NME5 NOB1 NOL3 NOTCH1 NOTCH2 NOX4 NPTXR NPY NR3C2 NR4A1 NRN1 NRP1 NSD1 NTN1 NTRK2 NUCB2 NUCLEOLIN NUP107 NUP42 OASL OCIAD2 OGN OLA1 OLFM1 OLIG1 OLIG2 OPRD1 ORAI1 OS9 OSR1 OSTC OTP OXTR P2RX7 P2RY1 P4HA1 PAK1 PALLD PALS1 PANK1 PAPSS2 PARD3 PARD6B PARD6G PARP1 PARP4 PAWR PBX1 PBX3 PCCB PCDH10 PCDH17 PCDH9 PCDHB16 PCDHB4 PCDHGB6 PCDHGC3 PCGF5 PCYOX1L PDE3B PDE4D PDE7B PDGFD PDIA4 PDIA5 PDLIM1 PDLIM3 PDLIM4 PDLIM5 PDLIM7 PDP1 PDPN PDZRN4 PELI2 PES1 PEX5L PFKFB3 PFN2 PGAP4 PGM1 PHACTR1 PHB1 PHF19 PHLDA2 PHPT1 PHYHIPL PIGH PIGW PITPNB PKP4 PLA2G4A PLA2R1 PLAAT1 PLAAT4 PLAG1 PLAGL1 PLAT PLD5 PLEC PLEKHA5 PLEKHG1 PLEKHH1 PLEKHS1 PLLP PLOD3 PLP1 PLSCR4 PLXDC1 PLXDC2 PLXNB3 PMAIP1 PMP2 PMP22 PNOC PNPO PODXL2 POLD2 POLR1F POLR2H POLR2J POLR3K POMGNT2 POMP POSTN POU3F2 PPARGC1B PPFIA2 PPFIBP1 PPIA PPM1K PPP1R14C PPP1R18 PPP1R3C PPP1R9A PRAF2 PRDM16 PRDM5 PRELID2 PRELID3B PRELP PREX2 PRICKLE1 PRIMA1 PRKAA2 PRKAR2B PRKD3 PRR5L PRSS35 PRTFDC1 PSIP1 PSMA1 PSMA6 PSMB3 PSMD5 PSMG3 PSPH PTEN PTGES PTGFRN PTGIS PTHLH PTMA PTMS PTN PTPN12 PTPRZ1 PURB QPCT QSOX1 RAB11A RAB11FIP1 RAB31 RAB32 RAB34 RAB7A RAB7B RAB8B RAC1 RAD51C RANBP1 RASGEF1B RASGEF1C RASGRF2 RASL10B RB1 RBM10 RBM28 RCAN1 RCAN2 RERG RFTN1 RFX3 RFX4 RGMA RGS4 RHOA RHOBTB3 RIC8B RLBP1 RLIG1 RMI2 RMND5A RNF115 RNF130 RNF157 RNF175 RNF182 ROBO1 ROMO1 ROR1 RP9 RPA3 RPL21 RPL32 RPL6 RPS16 RPS19BP1 RPS26 RPS6KA1 RPS8 RPSA2 RRAS RRP7A RSBN1L RSU1 RTN1 RUBCNL RUNX1T1 RXRG S100A10 S100A11 S100A13 S100A6 S100B S100PBP SACS SALL1 SAMD12 SAMD5 SAP18 SAP30 SATB2 SCARB1 SCARB2 SCD SCG3 SCML1 SCN1A SCN9A SCOC SCRG1 SDC3 SDC4 SDF2L1 SDHAF3 SEC11C SEL1L3 SELENBP1 SELENOH SELENOM SEM1 SEMA3B SEMA3C SEMA3E SEMA6A SERINC5 SERPINB1 SERPINE1 SERPINE2 SERPINF1 SERPING1 SESN1 SEZ6L2 SFRP4 SGMS2 SH3BGR SH3BGRL3 SH3PXD2B SH3RF2 SHB SHC4 SHMT1 SHROOM3 SHROOM4 SIGIRR SIRT2 SIX1 SIX3 SKP1 SLAIN1 SLC1A3 SLC25A5 SLC26A2 SLC29A1 SLC2A12 SLC35A4 SLC40A1 SLC41A1 SLC44A1 SLC4A4 SLC4A8 SLC50A1 SLC7A11 SLC8A1 SLCO3A1 SLCO4A1 SLFN11 SLIT2 SLIT3 SLITRK2 SLITRK5 SMARCB1 SMIM14 SMIM20 SMIM30 SMOC1 SMPDL3A SMS SMUG1 SNCA SNED1 SNRPD2 SNRPD3 SNTB1 SNTG1 SNX22 SNX6 SNX8 SORBS1 SORD SOX6 SOX9 SP9 SPAG1 SPAG9 SPARC SPARCL1 SPART SPATA6 SPECC1 SPON2 SPP1 SPPL3 SPRY1 SPRY2 SPRYD4 SPTBN1 SPTLC3 SRGAP3 SRI SRP14 SSBP1 SSBP2 SSC5D ST3GAL1 ST6GAL1 ST6GALNAC3 ST6GALNAC5 ST8SIA1 STARD13 STARD7 STAT6 STEAP3 STK33 STMN1 STMP1 STRA6 STRN3 SUGT1 SULF1 SUMO3 SVBP SVEP1 SVIL SYNC SYNDIG1 SYNE1 SYNJ2 SYNM SYT1 SYT11 SYT14 SYT17 TAFA5 TBC1D19 TBCE TBPL1 TBX15 TCEAL9 TCF12 TCF7L1 TENM2 TES TEX2 TEX9 TFB1M TFCP2 TFEB TFPI2 TGFBI THBS3 THY1 TIMM17A TIMP1 TIMP3 TIMP4 TJAP1 TJP1 TKT TLE4 TM4SF1 TM9SF2 TMEM100 TMEM108 TMEM132B TMEM145 TMEM168 TMEM200A TMEM209 TMEM229B TMEM255A TMEM50A TMEM60 TMEM97 TMOD1 TMPRSS5 TMSB10 TMSB15A TMSB4X TMTC4 TNFAIP6 TNFAIP8 TNFRSF10B TNFRSF10D TNFRSF19 TNFRSF1B TNFRSF21 TNIK TNNC1 TNS3 TOMM22 TOMM7 TOX TP53I11 TPBG TPD52 TPK1 TPM1 TPM2 TPST1 TPT1 TRAF4 TRAK1 TRAPPC4 TRIM14 TRIM24 TRIM4 TSC22D3 TSFM TSKU TSN TSPAN13 TSPAN31 TSPAN33 TSPAN7 TST TTLL7 TUBB2B TUBB4A TUSC3 TWIST2 TXNIP TYMS TYRO3 UACA UBB UBE2L3 UBXN8 UCHL3 UFM1 UGT8 UNC5B UQCC5 USB1 USP22 UTRN VAMP5 VASH1 VASN VAV3 VCAN VCL VEGFC VIM VSNL1 VXN WASF2 WASF3 WBP4 WDR12 WDR41 WLS WNT5A WSCD1 XYLT1 YAE1 YIF1B ZBTB18 ZC2HC1A ZCCHC14 ZDHHC4 ZEB1 ZEB2 ZFHX3 ZFHX4 ZFPM2 ZIC2 ZIC5 ZKSCAN1 ZMAT1 ZNF106 ZNF280B ZNF3 ZNF385D ZNF423 ZNF480 ZNF536 ZNF664 ZNF804A ZNF92 ZSWIM7
Column: 12920_2019_532_MOESM8_ESM.xlsx-Additional_Table_2-Additional_Table_2_CNV_dependent_differentially_expressed_genes

Genes (255): A2M ACTG1 ACTR2 ACVR2A ADA ADD3 AHNAK2 AIG1 ANXA2 ANXA2R ARPC5 ATP9A B4GALT1 C1QL1 C1orf53 CADM4 CAPG CAPN2 CAVIN2 CAVIN3 CCND1 CD74 CD81 CD82 CD99 CDC42EP3 CDH13 CEP85L CHN1 CKB CLIC1 CLU CMBL CNN2 COL14A1 COL1A1 COL8A1 COL9A3 CORO7 CRIM1 CRIP2 CRYAB CSPG4 CSRP1 CYBRD1 DBI DDX18 DLC1 DMD DNAJB2 DNM3 DOCK10 DRAP1 DSTN DUSP4 EFEMP2 EMP2 EMP3 ENAH ENDOD1 ENO1 EPHA3 EPHX1 ERBB4 ETS1 EXOSC5 FABP7 FAM107B FAM171B FBLN5 FCGRT FGFBP3 FHL2 FKBP3 FLRT2 FLRT3 FOXN2 FRMD5 FRZB FXYD5 FXYD6 GAS2L3 GCFC2 GNG7 GPC4 GPD2 GPM6A GPR161 GPRC5B GRIA4 GSE1 GSTP1 GSTT2B GSTZ1 GUCY1A2 GULP1 H1-2 H2AJ H2BC12 H2BC5 H4C9 HES6 HLA-A HLA-DPA1 HLA-DRA HSBP1 HSPA12A IAH1 ICA1L IFITM1 IL17RD IL1R1 INTS10 IRF2BPL ISG20 ISYNA1 ITGAV ITPK1 JAG1 KAT2B KCNMA1 KIAA1549L KIAA1671 KIF5C KIZ KLHDC8A LAMA2 LDOC1 LGALS8 LMCD1 LOXL1 LOXL2 LOXL3 LRRN4CL LTBP1 LYPD1 LYPD6 MANSC1 MBNL3 MBP MCAM MDK MFAP4 MIX23 MRPS18A MSX1 MT1X MT2A MTCL1 MTHFS MVP MXRA7 MYL9 MYO10 MYO1B NAV1 NCAM1 NCK2 NDUFA13 NETO2 NFIX NID2 NIN NOTCH3 NOVA1 NPAS2 NR4A2 NRP2 NRXN3 OAF OLFM2 OMD PLD3 PLEKHA4 PLEKHB1 PLIN2 PNPLA4 PSD3 PSMB10 PTPRG PTPRJ QKI QPRT RAB1A RAB30 RAB33A RANBP9 REC8 RETREG1 RFTN2 RIN2 RIPOR2 RNF144A RNF145 RORA RPL27A RTKN SCFD1 SCG2 SEMA4D SEMA5A SESN3 SETBP1 SGCD SH3D19 SH3KBP1 SIPA1L2 SLC23A2 SLC35F1 SLIRP SMTN SNRPB2 SNRPN SNX9 SOD3 SORL1 SOX4 SPEF2 SREBF1 SRP9 SRPX ST3GAL5 ST3GAL6 STXBP6 SVIP SYNGR2 TAGLN TBL1X TCN2 TENM3 TFAP2A TFAP2C TGFBR1 TLE1 TLN2 TMEM132A TMOD2 TNC TP53 TPM4 TRAPPC6A TRIM22 TRIM9 TRUB2 TUBB6 TXN UBXN2A UQCR10 VAX1 WNT5B WWP2 XPR1 YPEL2 ZDHHC2 ZFAND6
Column: 12920_2019_532_MOESM8_ESM.xlsx-Additional_Table_3-Additional_Table_3_Copy_number_independent_differentially_expressed_genes

Genes (11): CDH13 DLC1 ETS1 FABP7 FRZB KAT2B NCK2 PTPRJ SOX4 TFAP2A TP53
Column: 12920_2019_532_MOESM8_ESM.xlsx-Additional_Table_5-Addiiotnal_Table_5_Genes_enriched_in_negative_regulation_of_cell_cycle

Paper: PMC6545015
